Paper: PMC12095668
Gene lists read by software from the paper's tables and supplementary files (Rummagene). Names were converted to human gene symbols, whatever the organism studied; row order is not kept.

Column: 41598_2025_430_MOESM1_ESM.xlsx-DATA-gene_name
Genes (1102): RRP12 DUS3L WDR46 NUDT21 SLC7A1 KGD4 EIF3F RBM22 SNRPB G6PD RAB6A PPP4R1 NDUFB3 SMCHD1 HM13 PEX12 KCTD9 ACAA1 CDC20 DCAF13 EEF1AKMT2 LIPA PRCP TAF10 GPSM1 CLCN7 TXNL4A PIKFYVE MPC1 E2F3 DNAJB4 UTP6 KPNB1 KDM1A AEBP1 MLX TCHH TKFC BDP1 EBNA1BP2 ABCF2 MUC5AC GRXCR1 COP1 MAN2C1 LYST UAP1 ALG12 FCF1 PSMC4 VDAC2 BLOC1S3 PIDD1 CDK2 SLC30A2 MRE11 INTS7 TRMT6 UBE2G1 ACP5 CYCS DHX29 IMP3 UMPS DDI1 ABCB1 PTGES2 U2AF2 CCNB1 HAUS4 TSPO SEC61B PPP1R16A MDH2 NUP50 TMEM165 PRPF19 RPA1 LGMN GTF3C2 SRP68 HGSNAT MRPS35 TMBIM6 GLYAT SCYL2 SLC30A9 PLA2G15 PITRM1 PNO1 FTH1 RGL4 UTP20 ERO1A PIGU HSP90AA1 TARBP1 SCAMP1 KCNH2 NOA1 BOLA1 PAK1IP1 DDX52 TP53RK KARS1 PSMA1 NSF SYMPK SNAP25 CNIH1 EIF2B5 KIFC1 TCP1 NOP10 LARS1 SPPL2B ELP3 SF3B3 SRSF10 ALG9 HPSE WDR45 PSMA5 UNKL HTATSF1 RPAP1 ACP7 LARP7 NOL10 PPP1R2 RPN2 PTGES3 SLC2A8 MAP3K20 SLC1A2 RNF5 OPN1SW FMN2 CWC22 ABCF1 TIMM13 RNPS1 DHRS4 ERI3 SNRPG DPP10 RAB5A FDX2 LIG4 ABCF3 PAPSS1 ISCU MUTYH RBM26 TIMM9 PTCD1 PGAP1 SKP2 EMG1 SNRNP25 RTN1 TPM2 OTC CRY1 STK16 EME1 PDCD4 CARM1 SETD6 PPIB BAG6 RNF13 VTA1 HEATR1 LIN28A GSR ANKRD44 CPSF1 RPA2 LCAT SRPRA POLR2B MUSK COL4A5 GALK2 GTPBP4 PRPF8 CYB5A CHMP1A PDF OGT AIMP1 DHX8 ARFGAP1 DDX39B VIT UTP15 COQ4 MRPL53 COPZ1 PGP USP7 DHX36 EXD1 TRPT1 SPO11 ACLY COPS2 FARSA APMAP PPME1 EED UTP3 PAM16 ARIH1 SGPL1 UBLCP1 DDX24 GTF3C1 RNFT1 CELF1 PPP6C TRIM33 ATAD1 APOD IARS1 MTOR TPCN1 NDUFA5 MED22 PHB1 SMG7 EIF5B CLEC16A LETM1 PIP WDR48 RAB7A TAF7 DLST LDHD TIMM8A AOC1 EIF5 LGALS1 ERCC6L2 SERBP1 ETFDH SLC24A1 SMG9 DPYD RRM2 RPP25 EEF1G WDR44 RAB3GAP1 NARS1 DDX54 RRP9 WBP2 YJU2B PKDREJ KDM8 RSPH9 METTL6 SMU1 WASL NDUFAB1 TIMM22 RANBP3 ABCC4 SMOX GBF1 CYP4B1 NDUFV1 ALDH18A1 NOP58 WDR12 USP47 EIF3B MAP3K3 SLC25A32 KRI1 MBD5 RAC1 SDHB UBE2K PEBP1 MEIS2 VCP HAUS1 NDUFAF1 NEFM TRIP4 COX6B1 BRD9 MRPS7 TRAPPC9 UNK SLC25A27 MRPS34 RAD50 PSMB7 TRIP12 POLE ISYNA1 PPP6R3 FHIT NAE1 SNRPB2 XBP1 PMPCA MFAP1 SUPV3L1 UPB1 GRWD1 DNAJA2 TRMT1 CCT3 ANAPC10 CBR1 PRPF18 WDR26 EXOSC10 SPG21 TARS1 GTF3C5 ZSWIM3 TOMM40 DDX56 RANGAP1 CRY2 DNAJC2 PES1 RRN3 UHRF1 NSUN5 TIMM44 GAR1 CHD4 WTAP TUBGCP4 NSD2 POLRMT EPRS1 ORC2 PHB2 PHF5A HIBCH PIGA LTA4H AMBRA1 GNAL ASAH2 NUDT14 CACYBP PEX19 SDHA DLD VPS18 PRPF39 DNAJC8 IPPK TBL3 NOL6 DGAT1 OTUB1 YKT6 DAP3 EIF3C RRS1 CTSB KATNIP DNAJC7 SLC8B1 PIK3C2A BAIAP2 PRMT3 DHODH TRDMT1 NUP210 PSMD8 ATR SLC35E1 UBE2N NXN CLTC TPI1 PAXIP1 DPYS NHP2 UCHL3 RAB18 APTX ZGLP1 CCT2 NUP205 PSORS1C2 SUGP1 DBI NAT10 PATL1 ERN1 CAMK1 ABHD5 THOC1 EIF3A XPC ARHGEF12 POP4 TREH IVD ABCC1 DIS3L2 NAF1 MSH2 UBE3C HMGB1 MAK ENG CNOT9 AGXT RBM3 BHMT EXOSC7 ADO ERCC1 BMS1 MOGS C1D MAP3K1 PSAP RACK1 RRM1 AMBP BIN2 ATOX1 MAK16 DSPP RPP38 CTSC EP400 DHCR24 CYGB HARS1 ARHGAP1 PSMB1 SNRPE ERI1 DCLRE1A PPM1L RAB11A CTDSPL2 SNRPD2 DDX49 NAA35 POLR3A CUL3 TP53INP1 NDUFV2 THOC2 ALKBH8 ACSF3 COG2 GPAA1 UBE2M SAMD8 SLC39A7 CHCHD10 RABGEF1 CDC27 IDH1 DNAJC14 IRX6 CRBN AK6 CYB561 AAAS IMMT TOPBP1 CTSF USB1 GSS POLE2 AQP4 STK38 GABARAP BUB3 NDUFS6 AGFG1 TSR2 USP10 NUP133 RPF2 PGM3 C1QBP PLG ASPM DKC1 TUBGCP6 MIF NDUFS7 CLNS1A POLR1C VARS1 WDR4 DCAF11 NAT2 EPS15 ST13 SOD3 TRAPPC1 GNB1 RPAP2 GID8 CAB39 FBXO6 ARF1 EEF2 ASCC2 TBC1D15 POP1 WWP2 TRMU DHX38 CCNDBP1 CMPK1 GBE1 MRM1 HTRA2 INO80D FUCA1 ING4 HPD EMC10 TBL2 PPCS MDN1 HARBI1 MRPL54 ANXA13 SPART RIOK1 NDUFA12 PCBD1 ABCC5 PLS1 SMARCA5 CGN PARN ARPC5 PDCD6IP PODXL2 CCT5 OLA1 UBTF SNRNP200 VPS16 MGME1 VAMP7 TOMM22 ASCC1 CAMKK2 SRR SSRP1 QKI RSL1D1 EXOC6 YARS1 CNTNAP2 SF3A3 KLF6 TOMM7 CA8 SLC38A10 EXOC3 CIAPIN1 MEIS1 DDX47 CDKN2A PRKAA2 PIGK RBBP4 EIF3L CDH13 GOT1 BCKDHA SHOC2 MCAT IMP4 MGAM AADAC TAF4 PPIL4 PWP1 DPH7 DDX21 NFRKB HAT1 NAGLU CEP152 FIS1 DDX11 PRPF4 VPS52 UBE2V1 LRSAM1 MRPL47 NTMT1 TMPRSS9 SFRP4 EZH2 PLK3 NPM1 SPPL3 MED18 TFAP4 CXADR SIAH1 DNAJB6 OSBPL8 PARP9 GOLIM4 CFL1 ELOC ZNF598 MOCS3 U2AF1 SLC12A9 FBXO2 PHAX XRCC6 TPR ADI1 TPP2 MPC2 PRKCSH TUBG1 RECQL4 USE1 PDCD11 PWP2 RBM25 SSR2 GDAP1 IPO5 UBE2C TRMT2A TTN LBP LSP1 PSMD4 UBE2J1 FNTB INTS9 SRSF7 PPIP5K1 NDRG1 DDRGK1 COQ6 EIF1 DNMT3A UBE2T PHOSPHO2 NDUFS4 NOP9 CTNS RABAC1 GDE1 DESI2 SUOX CD200 PRMT5 AVPR2 TYW3 PPM1A A4GALT WWOX WDR36 VPS29 POLR2L SETD3 CCS PSMB5 ERCC3 TERF2 MLH3 KLK15 PHIP MAP2K1 GPI SF1 CIRBP AUH GPT ANKRD2 COX17 H2BC21 ULK2 PDHA1 PDC AP1B1 AOX1 OSBP RAD54L LYRM4 AANAT NAPG MRS2 CPOX DHRS12 EIF2AK4 KRT1 UTP4 RNF167 MAGOH SLC25A3 PFKFB3 IRAK4 SELENBP1 PCYT1A SDHAF1 FAHD1 XRCC3 ATP7B CER1 SH3YL1 EIF2S3 STX7 IBA57 TBCE EIF2S2 RNF14 SOD1 TSR1 CCT6A DUS2 RBMX ANAPC11 MGLL DPH3 MTHFS MLF1 MYO5A VTI1B ELP1 ACOT13 MUL1 GPHN GRIP1 PRR5 EIF5A NSA2 NAA50 DDC GOLGB1 RAB2A MCU TIMM50 P4HA1 GLDC XDH NLRC3 CAPRIN1 DCAF16 TEN1 RANBP1 BRAF SENP1 CHMP4A RBM28 ABCC2 SOD2 EIF3E AOC3 IST1 RCHY1 RPF1 PIGO BMP3 SKP1 LTV1 TBP ADAMTS12 FEN1 EIF3J AKT1 EIF4G1 MEF2A EIF3M NOSIP HSP90AB1 HSPBP1 NUP93 FFAR4 MCM2 SLC2A13 SELENOI ASPSCR1 ALDH7A1 ATG13 RNASET2 LSM3 CPSF4 SURF1 VPS8 DBH TIPRL HIPK3 PRORP INO80C GBA2 EIF3I ATG12 HSD17B12 GZMB UTP23 SRPRB SSPN SLC12A1 STAMBP ZCCHC8 VCPKMT ETF1 PTDSS2 DUSP5 EIF2B4 BET1 NIP7 SET PURA ZC3HC1 RTN3 TAPT1 SRPK3 MYO6 UBE2Z TTC3 NDUFAF3 SLC25A11 SGF29 RUVBL1 MICOS10 CTR9 GTF3A DNAJC25 PSMD1 DNMBP ATP13A1 PINX1 BARD1 WBP11 TSG101 APEH NOTUM MMS19 NDUFA8 SNU13 SCT DDX55 PNN ALG1 MYSM1 SUPT6H NSD3 DR1 STXBP1 TOP3A TMED2 SLC31A1 KIF15 TP53 P4HB ATM CCNK NUCLEOLIN CST3 FANCD2 HIP1R TMEM70 LYRM7 OSGEP NFYB RSF1 MORF4L1 MCRS1 PDP1 CSNK1E GOLGA4 YWHAE TIMM10 EXOC7 ALYREF ONECUT1 UBE2A TTLL12 AKR1A1 GINS3 G3BP1 EXOSC4 LYPLA2 DICER1 EIF3G FLNA TWNK NAA25 DNAI7 GPD1 HSPA4 ELF3 PSMA2 NDUFA13 MED25 PIK3R4 COPB2 ADAMTS14 TMEM37 PEMT APRT GLO1 TYSND1 DCAF1 PREP MRPL46 STIP1 NCSTN PIN4 HIF1A ISCA1 ATG3 PABPN1 ENDOU GOT2 EEF1A1 RPLP1 TECR SLC46A3 SNRPD3 SLC16A7 TPRA1 SYCP1 NDUFAF7 CHM PSMG4 UTP18 COIL PRC1 PTEN ARSA COPS6 UBE2H TPSG1 SF3B6 UGP2 UBE2S LARP1 AASS KIF11 FAM32A CNBP SAMHD1 UBC PRKD1 SNRNP35 RAE1 COX15 BAK1 HRC SNRPF KMO HYOU1 MED14 NDUFA1 ASPH EEF1B2 SPOP UBA3 CCT7 LONP1 INTS11 AVP KCMF1 POR WBP1 PPOX GOSR1 HAAO SLC38A5 DLAT BUD13 CDH1 HNRNPR RAN EXOC8 DYNLL1 COG1 MPPE1 THOP1 VPS4A DDX10 WDR43 SLC25A44 RCC1 ABCE1 VPS50 ITPK1 ATF6 BCR SEC61A1 INO80E DHFR AKAP3 APC2 EXO1 SIN3A HINT1 IPO4 LLGL1 FBXO9 RUVBL2 ELP2 TBX1 EIF3D LEO1 CYP1A1 SNAPC1 SPAST PRR7 PPIG PIGT CACNA1B NOP56 PICALM TAT ITSN1 SNRPC GLE1 ATG101 TRAPPC3 SARNP ARL6IP5 TTC7A BCAP31 ATG5 GUF1 GAPDH TUT1 NFYA CARS1 SNAP29 CEL FAH POLR2A EFTUD2 GPR107 TRIT1 ARL5B MGRN1 DHDDS MPV17 TOPORS ABCB7 RINT1 SLC25A17 SAP18 MRPL45 MPHOSPH10 RAB1A VPS53 FANCI DNAJC11 MTG1 MIOX TM9SF1 RASL10B NUP160 PFAS CHMP2A NAP1L1 ZNF346 SYNPO DARS1 CCT8 NPR1 MRPL41 FDPS GCH1 CSTF1 UBE2O RIOK2 ACADM NCAM1 COMMD9 DDX18 GAS1 RNF181 FIG4 PGD ARHGAP31 LITAF MNAT1 EIF3H
